Paper: PMC12824661 (part 2 of 2)
Gene lists read by software from the paper's tables and supplementary files (Rummagene). Names were converted to human gene symbols, whatever the organism studied; row order is not kept.

Column: BLOOD_BLD-2024-027020-mmc6.xls-Table_S14-HES4_Down
Genes (713): ABHD17B, ABHD2, ABHD3, ABI1, ABLIM1, ABRACL, ACAT2, ACO1, ACOT2, ACTL6A, ADA, ADAR, ADD3, ADH5, ADI1, ADRB1, AGFG1, AGO3, AIDA, ALDOA, ALG2, AMOT, ANKRD46, ARF3, ARF4, ARHGDIB, ARID5B, ARL15, ARL4C, ARL6IP1, ARL6IP5, ARL6IP6, ARMC1, ASF1A, ASPM, ATF1, ATL2, ATOSB, ATP11B, ATP13A3, ATP23, ATP5F1A, ATP5F1B, ATP5F1C, ATP5F1E, ATP5MC3, ATP5MF, ATP5MG, ATP5MJ, ATP5PB, ATP6V1F, ATP8A2, ATPAF1, ATRAID, AURKA, B2M, B3GNT2, BAG2, BCHE, BNIP3, BOLA2-SMG1P6, BRK1, BTBD3, BTF3L4, BTG1, BTG2, BTG3, BUB1, C10orf88, C12orf76, C14orf119, C19orf53, C21orf91, C5orf15, C6orf62, CALHM2, CAMLG, CASP10, CCDC152, CCDC85C, CCNA2, CCNB1, CCNB1IP1, CCNB2, CCND3, CCNG1, CCR9, CCSER2, CCT7, CD1A, CD1B, CD1C, CD2, CD28, CD3D, CD46, CD48, CD52, CD53, CD55, CD69, CD82, CD84, CD8A, CD93, CDC20, CDC23, CDC42, CDC42SE1, CDK1, CDK2, CDK4, CDK6, CDKL5, CDKN2AIP, CDKN3, CELF2, CENPQ, CEP97, CFTR, CHCHD1, CHI3L2, CIP2A, CKAP2L, CKLF, CKS2, CLDN12, CLDND1, CLIC4, CLTA, CMC2, CNDP2, CNIH1, CNIH4, CNN2, CNOT8, COA1, COMMD3, COPS8, COPS9, COQ2, COX11, COX14, COX17, COX6A1, COX7A2, COX7A2L, COX7C, COX8A, COXFA4, CR1, CREBL2, CREG1, CRIP1, CRIPT, CSKMT, CSNK1A1, CSNK1G1, CSNK1G3, CTNNB1, CTNNBIP1, CTSC, CXCR4, CYB5B, CYB5R4, CYP51A1, CYTIP, DAZAP2, DCAF10, DCK, DEGS1, DEPDC1, DERL2, DESI2, DHCR24, DHCR7, DIMT1, DOCK10, DOCK11, DOCK8, DOP1B, DPY19L4, DPY30, DSE, DUSP6, DYNLL1, DYNLT2B, DYRK2, E2F5, EEF1A1, EEF1E1, EEF1G, EEPD1, EID1, EIF3I, EIF3K, ELMOD3, ELP4, ELP5, EMP3, ENOPH1, ERG28, ERVH48-1, ESYT2, ETNK1, ETV5, EVI2A, EXOC2, EXOSC1, FAM53C, FAM76A, FAM8A1, FASTKD5, FBLN5, FBXO28, FBXO33, FBXO44, FCMR, FDFT1, FDPS, FDX1, FIRRM, FLNB, FNDC3A, FOCAD, FOXO3B, FRRS1, FRY, FZD1, GAN, GCA, GIMAP1, GIMAP7, GLRX5, GM2A, GMFB, GNAI3, GNAQ, GNG10, GNG2, GPA33, GPD2, GRPEL2, GSKIP, GSTO1, GUCY1A2, H1-3, H2AC25, H2AZ1, H2AZ2, H2BC13, H3C12, H4C11, H4C16, H4C3, HBEGF, HECA, HEY1, HINT1, HIPK1, HIPK3, HMGA2, HMGCR, HMGCS1, HSPA13, HYAL3, IAH1, ICOS, ID1, ID2, ID3, IDH1, IDI1, IFI6, IFITM1, IFNAR1, IGF2BP3, IL10RB, IL27RA, IMMP1L, ING4, INO80D, INSIG1, IPCEF1, IPMK, ISG15, ITGA1, ITM2B, KCTD12, KCTD9, KDM7A, KIAA1191, KIF20A, KLF3, KLHDC10, KLHL15, KLHL5, KLHL6, KNSTRN, KPNA2, LAMTOR3, LANCL1, LAPTM4A, LAPTM5, LCK, LCLAT1, LCP1, LDAF1, LDAH, LIMA1, LIPA, LNPEP, LPGAT1, LRRC40, LSM5, LTB, LTN1, MACF1, MAD2L1, MAFB, MAGED2, MAGT1, MAN1A1, MAP3K2, MASTL, MBNL2, MBNL3, MCTS1, MCUB, MDFIC, MDH1, MED20, MED21, MEMO1, MEST, METTL4, MGAT5, MGST3, MICB, MIF, MINDY2, MINPP1, MKRN1, MOB1A, MPC1, MPC2, MRPL13, MRPL14, MRPL33, MRPL42, MRPL51, MRPL58, MRPS10, MRPS14, MRPS15, MRPS30, MSMO1, MTHFS, MTMR6, MTPN, MTURN, MYL12A, NAGA, NAGK, NARF, NBEAL1, NCAPD2, NCKAP1L, NDFIP1, NDUFA10, NDUFA12, NDUFA2, NDUFA6, NDUFA9, NDUFAB1, NDUFB1, NDUFB2, NDUFB6, NDUFB9, NDUFV2, NEIL3, NEK7, NETO2, NEXMIF, NIPA1, NIPSNAP2, NIPSNAP3A, NLRC3, NNT, NOP10, NPC1, NQO1, NRAS, NUDT21, NUP35, NUP42, NUP43, NXT1, NXT2, OAT, OCIAD2, OCRL, OGN, OIP5, ORC4, OSTC, OTUB1, OXA1L, PAIP1, PANK3, PAQR3, PARPBP, PCDHGA8, PCLAF, PDCD10, PDCD2, PDE12, PDE3B, PDK1, PDK3, PDLIM2, PELO, PFDN1, PGAM1, PGK1, PGRMC1, PHF5A, PHPT1, PIK3C2A, PIK3CG, PLEKHA1, PLEKHA3, PLIN3, PNRC1, POFUT4, POLR2K, POT1, PPIL1, PPP1CC, PPP1R16B, PPP1R18, PPP1R2, PPP2CA, PPP2R5A, PPP2R5C, PPP3CC, PRDX3, PRDX5, PRKACB, PRKCB, PRKCQ, PRKDC, PRMT7, PSEN1, PSMA2, PSMA7, PSMB8, PSMB9, PSMD10, PSMD5, PTGER4, PTPRC, PUDP, RAB30, RAN, RAP1A, RBIS, RBM18, RBM3, RBX1, RCAN3, REEP3, RGL4, RGPD2, RHOC, RIPOR2, RNF138, RNF144A, RNF181, RNF7, RPL10A, RPL11, RPL13, RPL13A, RPL15, RPL18A, RPL19, RPL24, RPL27, RPL29, RPL30, RPL31, RPL34, RPL35, RPL35A, RPL36, RPL39, RPL4, RPL41, RPL9, RPS10, RPS12, RPS13, RPS14, RPS15A, RPS16, RPS18, RPS25, RPS27, RPS27A, RPS29, RPS3, RPS5, RPS6, RPS8, RPS9, RRM1, RTKN2, RYK, S100A10, SACK1D, SAMD9L, SAP30, SARAF, SBF2, SC5D, SCAI, SCAMP3, SCAMP5, SCO1, SCOC, SDHC, SDHD, SEC14L2, SEC23A, SEC61B, SELENOF, SELENON, SELENOT, SELPLG, SERPINB9, SESN1, SF3B5, SFT2D1, SFT2D2, SGPP1, SGTB, SHANK1, SHISA2, SHISA9, SLAIN2, SLC14A1, SLC15A4, SLC29A4, SLC2A3, SLC35A5, SLC35F5, SLC38A1, SLC38A2, SLC39A8, SLC40A1, SLC44A1, SLC71A1, SLC71A2, SLC7A11, SLCO3A1, SLFN11, SMIM26, SMIM30, SNRPB, SNRPD2, SOCS5, SP100, SP140L, SPCS3, SPRTN, SPTLC1, SRGN, SRP9, SSR2, ST8SIA4, STARD3NL, STARD4, STING1, STK17B, STMN3, STRADB, STT3A, STYX, SUSD1, SUSD4, SYNJ2, TAF9B, TAP1, TBL1XR1, TBP, TBPL1, TECR, TESC, TET1, TET2, TFB2M, TFRC, TGFBR1, TGFBR2, THAP5, THEMIS, TIMM23B, TIMM8B, TM7SF3, TM9SF2, TMBIM6, TMCO1, TMED10, TMED7, TMEM106B, TMEM106C, TMEM126A, TMEM126B, TMEM14B, TMEM154, TMEM165, TMEM209, TMEM230, TMEM237, TMEM243, TMEM245, TMEM33, TMEM50A, TMEM59, TMEM60, TMEM70, TMEM71, TMSB10, TMSB4X, TMTC3, TMX1, TOMM22, TOMM7, TP53INP1, TPI1, TPM4, TPRKB, TPT1, TRAT1, TRIM16, TRIM59, TRMT112, TRPM2, TSC22D3, TSHZ3, TSPAN2, TSPAN3, TTC1, TTC24, TTC39C, TTC9C, TTK, TXK, TXNDC17, TXNDC9, UBA52, UBA6, UBE2D3, UBE2E1, UBE2F, UBE2H, UBE2I, UBE2J1, UBE2L3, UBE2N, UBE2S, UBE2T, UBE2W, UBL5, UBL7, UQCRQ, URM1, USP38, UTP23, VAMP3, VAV3, VBP1, VCF1, VCL, VMA21, WBP1, WDR1, XPO4, XTBD1, YES1, YOD1, YWHAQ, ZBED8L, ZC3HAV1, ZC3HAV1L, ZDHHC20, ZFAND6, ZIK1, ZMAT3, ZMYM1, ZNF107, ZNF254, ZNF367, ZNF530, ZNF654, ZNF680, ZNF727, ZNF81, ZNF831, ZNF85, ZRANB3, ZYG11B

Column: BLOOD_BLD-2024-027020-mmc6.xls-Table_S14-ChIP_and_HES4_UP
Genes (231): ABCD4, ADNP, AEBP1, AFF1, AHCY, AKAP17A, ANKFY1, ANKS1A, APEH, ARHGDIA, ATF4, ATF5, ATN1, AURKB, B4GALNT1, B4GALT5, BAP1, BBS2, BCL11A, BCL11B, BCL7A, BCL9, BCORL1, BICD2, BLCAP, BLMH, BRD2, BRD4, CALM1, CBL, CBLL1, CBX1, CD1E, CD3E, CD99, CDC26, CGGBP1, CHRAC1, CMAS, CNN3, CNP, COASY, COPS6, CPSF7, CUX1, CXXC1, CYB561A3, DDX17, DDX5, DHPS, DOT1L, DTX4, EFNA5, EIF1, EIF2S2, EIF3A, EIF4E2, ELF4, ELK4, EN1, ENTPD5, ESPL1, FAM120A, FKBP2, FYCO1, FYN, GATA3, GATAD2A, GGA3, GNAO1, GNAS, GPHN, GPI, H2BC21, H6PD, HHIP, HIPK2, HIVEP3, HK1, HMGN2, HNRNPA0, HNRNPA2B1, HNRNPD, HNRNPDL, HNRNPH1, HNRNPH3, HNRNPL, HSF1, HSPA1B, HUWE1, IDH3G, IREB2, ISY1-RAB43, KAT6A, KBTBD11, KCNAB2, KDM5D, KDM6B, KLHL21, KRI1, LARP1, LEF1, LSM14B, LUC7L3, LZTS1, MADD, MAK16, MAP1A, MAP2K5, MAPK7, MBD6, MCM4, MNT, MTHFD1, MUS81, MUTYH, MYCBP2, NAA40, NDUFAF3, NINL, NOLC1, NOP14, NPRL3, NR1D1, NUCLEOLIN, NUFIP1, NUP210, OGFOD3, OGT, OSGEP, P2RY8, P4HB, PABPC1, PCBP2, PCNT, PHF2, PIK3R2, PLK1, POU3F2, PPAN, PPIL2, PPM1G, PPP1R3E, PPP6R1, PRPF8, PRR14, PRR3, PRRC2B, PSMD12, PSMD2, PSMG2, RCOR1, RFX8, RIN3, RIPK4, RNF187, RNF213, RPRD2, RREB1, RRM2, RSRC2, RXRB, S100A11, S100PBP, SERTAD2, SETD1A, SETMAR, SF3A1, SF3B3, SFI1, SFPQ, SGK1, SKI, SLC1A4, SLC2A11, SLC7A3, SMARCC1, SMG9, SMNDC1, SMOX, SNRNP70, SOX12, SOX5, SPATA33, SPIRE2, SRRM1, SRSF5, STRIP2, SUGP2, SYNE1, TALDO1, TARDBP, TCERG1, TCF25, TET3, TFAP4, TGOLN2, TLE3, TNRC18, TOP1, TOP3B, TP53, TRAPPC10, TRIM25, TSR1, U2AF2, UBAP2, UBE2R2, UNC13D, USF2, VARS2, VDAC2, WDR19, WDR6, WDR81, WIZ, YBX3, ZBED4, ZBTB12, ZC3H8, ZFP36L2, ZFP62, ZMYM3, ZNF286A, ZNF326, ZNF362, ZNF507, ZNF580, ZNF582, ZNF623, ZNF629

Column: BLOOD_BLD-2024-027020-mmc6.xls-Table_S14-ChIP_and_HES4_Down
Genes (165): ABI1, ADA, AIDA, ALDOA, ARL6IP6, ARMC1, ASF1A, ATF1, ATRAID, BCHE, BTF3L4, C10orf88, C6orf62, CCNG1, CCT7, CD1B, CD1C, CD28, CD55, CD69, CD82, CD84, CDK1, CDK2, CDKN2AIP, CELF2, CHI3L2, CLIC4, CLTA, CNIH4, CNOT8, COMMD3, COX11, COX7C, COXFA4, CTNNB1, CXCR4, DIMT1, DOCK10, DUSP6, EEF1A1, EEF1G, EEPD1, EMP3, ETV5, FAM76A, FAM8A1, FBLN5, FZD1, GMFB, GRPEL2, H2AZ1, H3C12, H4C3, HECA, HEY1, HINT1, HMGA2, ID1, ID2, ID3, IFNAR1, IL27RA, IPCEF1, KIAA1191, KIF20A, KPNA2, LSM5, MAFB, MAGT1, MBNL2, MDH1, MICB, MKRN1, MOB1A, MPC2, MRPL51, MYL12A, NDUFB1, NIPSNAP3A, NXT1, OAT, OIP5, PAIP1, PARPBP, PDCD10, PDK1, PDK3, PELO, PFDN1, PGAM1, PLEKHA1, PNRC1, PPP1CC, PPP1R16B, PPP1R18, PPP1R2, PRDX3, PRKCB, PRKCQ, PSMB9, PSMD10, RBM3, RCAN3, REEP3, RHOC, RPL10A, RPL13A, RPL18A, RPL4, RPS12, RPS14, RPS15A, RPS16, RPS27A, RPS29, RPS3, RPS6, RPS9, RTKN2, RYK, SC5D, SLAIN2, SLC35F5, SLC38A1, SLC38A2, SNRPB, SP140L, SPRTN, STK17B, STMN3, TBPL1, THAP5, THEMIS, TM7SF3, TMBIM6, TMCO1, TMEM106B, TMEM230, TMEM245, TMEM60, TMSB10, TOMM22, TRMT112, TSPAN2, TTC24, TXNDC9, UBE2D3, UBE2H, UBE2L3, UBE2S, UBE2T, UBE2W, URM1, VCL, XTBD1, YES1, YOD1, ZBED8L, ZC3HAV1, ZC3HAV1L, ZMAT3, ZNF367, ZNF727, ZRANB3
